Gene lists read by software from the paper's tables and supplementary files (Rummagene). Names were converted to human gene symbols, whatever the organism studied; row order is not kept.

Genes (9): DNMT1 EZH2 HDAC10 HDAC5 KDM5C KDM5D RNF2 SIRT5 SUV39H1
Column: Data_Sheet_1.PDF-0-Protein

Genes (16): APRT DCC DNMT1 EZH2 FMR1 GCLC HDAC10 HDAC5 KDM5C KDM5D REST RNF2 ROBO3 SIRT5 SLIT1 SUV39H1
Column: Data_Sheet_2.docx-0-Gene

Paper: PMC10915284
